Paper: PMC9873975
Gene lists read by software from the paper's tables and supplementary files (Rummagene). Names were converted to human gene symbols, whatever the organism studied; row order is not kept.

Column: Table8.xlsx-Supplementary_Table_S8A-DMEGs_with_DMPs_in_body_regions_all_positive_with_expression_N_335; Table9.XLSX-Table_S8a-DMEGs_with_DMPs_in_body_regions_all_positive_with_expression_N_335
Caption: Click here for additional data file
Genes (324): A2ML1, AASS, ABCA12, ABCA2, ABHD8, ABI3, ABI3BP, ABLIM2, ACAP3, ADAM23, ADAMTS17, ADAP1, ADARB1, ADCY1, ADD2, AGAP2, AGBL4, AGRN, AHRR, ALK, AMZ1, ANK3, ANKLE1, ANKRD33B, ANTKMT, APOLD1, ARHGAP10, ARHGAP22, ARHGEF17, ARMC9, ASAP1, ASB13, ATP10B, BCL2L1, BEND5, BMP6, BTBD18, BUB1B, C12orf75, C1orf74, CACNA1E, CADM3, CAMK2B, CARD9, CC2D2A, CCDC136, CCNF, CD180, CD1C, CD200R1, CD22, CD72, CDC7, CDT1, CFAP20DC, CHRNB2, CIITA, CIT, CLIP2, CLN8, CLSPN, CMTM7, CNIH3, CNTN6, COL11A2, COL23A1, COL5A1, COL6A6, CP, CPS1, CRB2, CRIM1, CTNNA3, CX3CL1, CYGB, DAAM1, DACT3, DBP, DCAF12, DDAH1, DEF8, DENND3, DERL3, DHRS9, DIAPH3, DIPK1B, DISP2, DLG5, DNAH8, DNAI1, DNMT1, DOCK3, DOK1, DOK3, DOK7, DOT1L, DRC11, DUSP7, EBI3, ECT2L, EEPD1, ELL3, ENAH, ENDOG, EPB41L2, FAM53A, FBXL18, FES, FGD2, FHOD3, FMNL2, FMNL3, GALNTL6, GAMT, GAS7, GBGT1, GEMIN6, GHRL, GPR137B, GPR157, GPSM1, GRAMD4, GREB1, GRHL3, GRIN2A, GRIN2D, GRIP2, GRM4, GSN, HAGHL, HECW2, HEG1, HEXD, HS3ST3B1, IGF1, IGF2BP1, IL12RB2, IL17C, IL17RE, INCENP, IQSEC1, JUP, KCNG2, KCNIP2, KCNMA1, KCNMB4, KCTD1, KHK, KIF26B, KIF7, KIFC1, KLHL17, LBR, LCP1, LIMA1, LIX1, LMNB2, LMTK3, LPIN1, LRP8, LRRC20, LTA, LYPLAL1, MACROD1, MACROD2, MATN2, MCC, MCM2, MCM3, MCM7, ME3, MED12L, MEGF11, MEIS2, MET, MFAP5, MGLL, MICAL3, MLXIPL, MME, MND1, MPPED2, MYBPC3, MYH11, MYO1B, MYO1E, MYO7B, MYRIP, NAB2, NCAPG, NCAPH, NECAB3, NEDD9, NEK10, NEK6, NET1, NHSL1, NMNAT3, NRM, NRP2, NTN1, NTNG1, ODAD3, OGG1, OSBPL1A, OSBPL3, OTUD7A, OXNAD1, P2RX5, PADI2, PALM2AKAP2, PAOX, PAQR4, PARP14, PATE4, PDE6A, PFKFB3, PHLDB2, PIF1, PIP4K2A, PKDCC, PLEKHA6, PLEKHH1, PLK1, PLXNA1, PLXNB2, PLXNC1, PPP1R14C, PRUNE2, PTGIR, PTTG1, PXDN, PXMP2, QTGAL, RAB26, RACGAP1, RARB, RCCD1, RECQL4, RET, RFC2, RFTN1, RFX2, RGS3, RHBDF2, RRAGD, RRP1, RUFY3, SACK1F, SAMD4A, SARDH, SCARB1, SCIN, SEC14L2, SEMA7A, SERP2, SH3RF1, SH3RF3, SLC12A8, SLC16A11, SLC26A1, SLC2A5, SLC2A6, SLC34A3, SLC37A2, SLC39A8, SLC43A1, SLC45A1, SLC45A3, SLC47A1, SLC4A9, SLC5A10, SLC5A9, SLC8A3, SLCO3A1, SLFN12L, SMAD6, SORL1, SPATA21, SPATC1, SPNS2, SPPL2B, SRC, ST6GALNAC2, STK39, SYN2, SYN3, SYNC, SYNPO, SYT1, TACR1, TBC1D16, TBC1D4, TCF19, TEAD3, TEKT5, TERT, TIMM8B, TJP1, TJP3, TK1, TMC8, TMCC2, TMEM132A, TMEM156, TMEM163, TMEM184A, TNFRSF18, TNFSF4, TRERF1, TSHR, TTLL11, TUBB, USH2A, UST, VGLL4, VWA1, WNT4, XKR6, XYLB, YIF1B, ZC3HAV1L, ZDHHC14, ZMIZ1

Column: Table8.xlsx-Supplementary_Table_S8B-DMEGs_with_DMPs_in_body_regions_all_negative_with_expression_N_326; Table9.XLSX-Table_S8b-DMEGs_with_DMPs_in_body_regions_all_negative_with_expression_N_326
Caption: Click here for additional data file
Genes (322): ABCB10, ABCC3, ABCC8, ABCD2, ABCG1, ABI1, ABLIM3, ABR, ACSL6, AFF4, AGAP3, AGPAT5, AHNAK, AKAP6, AKR1D1, ANKRD53, AP1S3, AP3B2, APBA2, APBB2, APC2, APOBEC3H, ARHGAP24, ARHGAP25, ARHGEF10L, ARL15, ATP1A1, ATP1B1, ATP2B4, B4GALT1, BAIAP2L1, BCL2, BCL3, BEST4, BMF, BMPR2, BNC2, BTBD19, C11orf58, CABLES1, CABP7, CACNB2, CAND2, CAPN9, CASS4, CBX7, CCDC88A, CCNI2, CD44, CD5, CD63, CDK14, CELSR1, CFL2, CGRRF1, CHD2, CHDH, CKAP4, CKLF, CLEC4M, CLU, COL4A2, COL9A2, COL9A3, COPS2, CPEB1, CPEB4, CREB3L2, CRY2, CSNK1E, CTLA4, CYBRD1, DACT1, DCLK2, DDR2, DEGS2, DEPDC1B, DERL1, DIPK1A, DLG2, DLGAP4, DNAJB13, DNAJC3, DOCK7, DPP4, DRC5, DTL, EEF1B2, ELF2, ELK3, ENPP2, EPS8L2, ETV6, EZR, FAM174B, FAM3C, FARP1, FBXO21, FCER1G, FEM1B, FGR, FHDC1, FLT3, FNDC7, FNIP1, FOXP1, FRK, FRMD4B, FRY, GAB1, GAB2, GABRB2, GAS2L1, GCLC, GDF7, GLDN, GNAO1, GNPTAB, GPD2, GPT2, GRIK3, GTF2B, GZMB, HCN2, HCST, HDAC11, HIVEP1, HLA-B, HMOX1, HNRNPA1, IDUA, IGFBP4, IL10RA, IL6R, ILRUN, IMMP2L, INPP4B, INPP5F, IPCEF1, IRS2, ITGA5, ITGB5, JMY, KLF11, KLHL35, KPNA4, KRAS, KSR2, LAG3, LAX1, LCP2, LEF1, LIAT1, LILRA4, LMO7, LPAR3, LPL, LSR, LTK, MAN1A1, MAP2K6, MAP3K5, MAPKAPK2, MBNL2, MBOAT1, MERTK, MEX3C, MGAT4B, MIER1, MMP14, MORF4L1, MSI2, MXI1, MYCT1, MYO1G, MYO5C, NDUFV2, NOD2, NOP58, NOSIP, NTN4, NUAK1, NUDT4, OSBPL5, PBX2, PCDHGA4, PDE4B, PDE7B, PHACTR2, PHF1, PHF13, PHTF1, PITPNM2, PIWIL4, PLCG1, PLCL2, PLEKHG3, PLK3, PLXDC2, PLXND1, POU5F1, PPP1R13L, PPP1R2, PPP2R2B, PPTC7, PRDM2, PRF1, PRKCE, PRKCQ, PTMS, PTPRG, PTPRJ, PXN, RAB11FIP1, RAB31, RAB43, RAPGEF3, RASGRF1, RASSF4, RBM20, RBM38, RBMS3, RGS10, RHBDD2, RILPL1, RIT1, RNF130, RNF138, ROR1, RPA1, RPL23A, RPL3, RPL5, RPS12, RPS15A, RPS18, RPS8, RRBP1, RXRA, SCNN1A, SDC3, SDK2, SECTM1, SEPTIN10, SEPTIN7, SEPTIN9, SERINC5, SGCE, SGPP1, SGSM1, SH2D1B, SIAH1, SLC22A15, SLC9A3, SMCHD1, SMURF1, SNX18, SNX9, SORBS3, SP4, SPARC, SPATS2L, SRGAP3, ST14, ST3GAL5, ST6GALNAC4, STAM, STARD7, STK32B, TADA2B, TBC1D1, TBX21, TCF7, TCFL5, TEAD2, TESC, TGFBI, TGFBR3, THEMIS, TIGIT, TIMP2, TK2, TLE4, TLK1, TMPRSS6, TMTC1, TOMM20, TOP1, TOP1MT, TRAM2, TSHZ2, TXNDC11, UBASH3A, UBASH3B, UBE2G1, UGCG, USP30, VASH1, VAT1, VDAC2, VOPP1, VSIG10, VXN, WDFY1, WDR82, WDR91, WNT9A, YBX1, YPEL2, YTHDC1, YWHAQ, ZAP70, ZBTB10, ZBTB24, ZBTB32, ZBTB34, ZC3H7A, ZFPM1, ZNF101, ZNF853, ZNRF3, ZSWIM5

Column: Table8.xlsx-Supplementary_Table_S8C-DMEGs_with_DMPs_in_promoter_regions_all_negative_with_expression_N_225; Table9.XLSX-Table_S8c-DMEGs_with_DMPs_in_promoter_regions_all_negative_with_expression_N_225
Caption: Click here for additional data file
Genes (222): ABCA9, ABCG1, ABI1, ACSBG1, ACSM5, ADAMTS17, ADHFE1, ADNP2, ADRB2, AFAP1L1, AGBL4, AHNAK, AIF1, AKIRIN1, AKR1D1, AP1S3, APBA2, APOBEC3G, APOBEC3H, APOD, ATP1A1, AZU1, B4GALT1, BMF, BSPRY, BTBD19, BZW1, C19orf33, C1R, CABLES1, CAND2, CAPN9, CASS4, CD2, CD36, CD44, CD5, CD8A, CD93, CDK14, CDKN1C, CHST15, CKLF, CLDN7, CLEC7A, CLNK, CLU, CMTM5, COL9A2, CPEB1, CPEB4, CST7, CTLA4, DCLK2, DERL1, DGKG, DLG2, DLGAP4, DMKN, DNAJA2, DNAJB13, DNAJB8, DPPA3, DRAM1, DSP, ELF1, ELL2, EPS8L2, ERMN, ERN1, EZR, F5, FBXO27, FCAR, FCER1G, FCN1, FCRL6, FGF2, FGR, FHDC1, FKBP5, FMOD, FRK, FUT3, FYTTD1, GASK1B, GJA3, GLDN, GPD2, GPR156, GRB7, GSDMA, GZMB, GZMH, HLA-DQA2, ID3, IGFBP4, IL10RA, IL13, IL24, IL2RA, IPCEF1, ITGAX, JAK2, KBTBD4, KCNG2, KCNJ11, KCNN4, KIAA1191, KIFC3, KLRD1, LAG3, LAX1, LCP2, LGR6, LHFPL7, LILRA4, LIMCH1, LITAF, LRRC8B, LRRN1, LTK, MACROD2, MAPKAPK2, MBNL2, ME3, MEFV, MET, MMP14, MOGAT2, MRGPRX4, MRPL44, NDFIP1, NMB, NOD2, OSBPL1A, OSBPL5, PBX2, PDE1B, PELI1, PHF13, PKMYT1, PLBD1, PLCL2, PLK3, PMAIP1, PNMA1, POU5F1, PPP2R2B, PRDM2, RAB43, RASGRF1, RBM47, RHOH, RIT1, RLF, ROR1, RPL27A, RPL41, RPS15, S100A6, S100A8, SAMD7, SAR1A, SBK1, SCNN1A, SEPTIN9, SERINC5, SERPINA1, SERPINF1, SERPING1, SFTPB, SH2D1B, SIGLEC7, SLA2, SLC35D2, SLC49A3, SLC7A7, SNX18, SNX9, SPAG4, SPARC, SPEF2, SPOCK2, SQSTM1, SRGAP3, ST6GALNAC6, STXBP5L, SULF2, SYN2, TBC1D1, TBX21, TGFBI, TGIF1, THEMIS, TIGIT, TJP1, TK2, TKTL2, TMPRSS6, TNXB, TSPYL5, TUBA1A, TUSC1, TYROBP, UBA7, UBE2E3, UGCG, ULBP3, VAMP5, VOPP1, VXN, WASF2, WHAMM, YPEL4, ZAP70, ZBTB32, ZC3H7A, ZNF107, ZNF396, ZNF844, ZSCAN10

Column: Table8.xlsx-Supplementary_Table_S8D-DMEGs_with_DMPs_both_in_promoter_and_body_regions_all_negative_with_expression_N_83; Table9.XLSX-Table_S8d-DMEGs_with_DMPs_both_in_promoter_and_body_regions_all_negative_with_expression_N_83
Caption: Click here for additional data file
Genes (83): ABCG1, ABI1, AHNAK, AKR1D1, AP1S3, APBA2, APOBEC3H, ATP1A1, B4GALT1, BMF, BTBD19, CABLES1, CAND2, CAPN9, CASS4, CD44, CD5, CDK14, CKLF, CLU, COL9A2, CPEB1, CPEB4, CTLA4, DCLK2, DERL1, DLG2, DLGAP4, DNAJB13, EPS8L2, EZR, FCER1G, FGR, FHDC1, FRK, GLDN, GPD2, GZMB, IGFBP4, IL10RA, IPCEF1, LAG3, LAX1, LCP2, LILRA4, LTK, MAPKAPK2, MBNL2, MMP14, NOD2, OSBPL5, PBX2, PHF13, PLCL2, PLK3, POU5F1, PPP2R2B, PRDM2, RAB43, RASGRF1, RIT1, ROR1, SCNN1A, SEPTIN9, SERINC5, SH2D1B, SNX18, SNX9, SPARC, SRGAP3, TBC1D1, TBX21, TGFBI, THEMIS, TIGIT, TK2, TMPRSS6, UGCG, VOPP1, VXN, ZAP70, ZBTB32, ZC3H7A

Column: Table8.xlsx-Supplementary_Table_S8E-DMEGs_with_DMPs_in_promoter_negative_and_body_regions_positive_with_expression_N_9; Table9.XLSX-Table_S8e-DMEGs_with_DMPs_in_promoter_negative_and_body_regions_positive_with_expression_N_9
Caption: Click here for additional data file
Genes (9): ADAMTS17, AGBL4, KCNG2, MACROD2, ME3, MET, OSBPL1A, SYN2, TJP1

Column: Table4.xlsx-Supplementary_Table_S4-Unnamed_1
Caption: Click here for additional data file
Genes (358): ACBD3, ACSF3, ACTB, ACTRT2, ACY3, ADARB2, ADCY3, ADCYAP1R1, ADGRB1, ADGRD1, ADGRL4, ADO, AGO2, AHNAK, AIFM3, AIM2, ANAPC16, ANGPTL6, ANK1, ANKRD11, ANO7, APLP2, APOD, APOL3, AQP6, ARHGAP12, ARHGEF2, ARHGEF3, ARID5B, ASB2, ATP11A, ATP4B, ATXN1, AXIN1, B3GALT4, BAG6, BAIAP2, BARHL2, BCL11A, BCL9L, BID, BLCAP, BLOC1S4, BORCS5, BRD2, BRMS1, BTG1, C10orf105, C11orf21, C1RL, C6orf136, CA5A, CACNB2, CALR, CAPN9, CARD11, CARNS1, CARS2, CASP1, CBFA2T3, CCL8, CCND2, CCR6, CD5, CEP295NL, CETP, CFAP251, CHD7, CHST1, CHSY1, CIBAR2, CLCN1, CLDN14, COASY, COL11A2, COL4A2, COMT, CORO1B, CORO2B, COX19, CPSF1, CSK, CTTN, CUTA, CWC27, CXCR5, DAXX, DCD, DCTN1, DDAH2, DDO, DDR1, DDX39B, DENND2D, DENND3, DIP2C, DLG2, DNAH1, DNMT3B, DUSP2, EBF3, EDN2, EHD1, ELOF1, EN1, ENO4, EP400, EPS15L1, ERGIC1, EXOC2, EYA4, FAM174B, FARP1, FBXL18, FBXO21, FCHO1, FGF17, FOXG1, FOXK2, FXYD2, GALK2, GARIN2, GAS7, GPC5, GPR160, GPSM3, GPT2, GRB2, GRIA1, HDAC4, HHLA2, HLA-DMA, HLA-DMB, HLA-DOA, HLA-DRA, HLA-E, HMGCL, HOPX, HPCAL1, HS3ST1, HSD17B8, HSP90AB1, IFITM1, IFITM10, IGF2, IL17REL, IL36G, IL40, IL5RA, IL9, INF2, INS-IGF2, IQCE, IRF8, ISL1, ITGB2, ITPRIP, JDP2, KBTBD11, KCNK18, KCNQ1, KIAA2012, KIF13B, KRT15, KRT3, LAX1, LBP, LCE2A, LHPP, LILRA4, LMF1, LOXHD1, LPCAT1, LPIN1, LRIT1, LRP1, LRP5, LRRC14B, LRRC32, LSP1, LTB, LY6G5C, MAD1L1, MAPK8IP3, MDC1, MEGF6, METTL15, MGAT5, MIB2, MOB2, MORN1, MRPL23, MSX1, MTA3, MTCL3, MYL5, MYO10, NDST1, NDUFAF6, NEURL3, NFKBIA, NKX2-5, NOC4L, NOP56, NOTCH4, ODAPH, OPCML, OR2H1, OR6B2, OR8D4, OTOG, OTP, PARP9, PAX6, PCDHA6, PDCD1, PDGFA, PFDN5, PFKFB3, PFKP, PGAM1, PHF1, PIK3R1, PIK3R5, PLA1A, PLAGL1, PLCH2, PLEKHG7, PPFIA4, PPP1R10, PRDM1, PRDM2, PRKCZ, PRRT1, PSMB8, PSMB9, PSORS1C2, PTPN6, PTPRN2, PTPRZ1, PWWP2B, PYCARD, QTGAL, RARA, RASA3, RASGRF1, RBM47, RBPMS, RGS13, RIN2, RINL, RNF186, RNF39, RNF44, RORC, RPL13A, RPL23A, RPTOR, RUNX1T1, RUNX3, SCAMP2, SCARB1, SEC14L1, SEMA4A, SERPINB9, SFSWAP, SGCA, SH3TC1, SHANK2, SKI, SLAMF7, SLC10A7, SLC12A9, SLC1A4, SLC23A3, SLC34A1, SLC43A2, SLC44A4, SLC45A4, SLITRK3, SMYD1, SMYD4, SORBS2, SPATA13, SPATS1, SPINK5, SPOCK2, SRC, SRRT, SST, STAT3, SULT2B1, SYBU, SYNE2, SYNGR2, SYNJ2, TANGO2, TAP1, TAP2, TAPBP, TAPBPL, TASOR2, TBCD, TBX3, TCF19, TCF7, TESC, TH, THSD7B, TIGIT, TK1, TMC8, TMEM109, TMEM129, TMEM132D, TMEM71, TNF, TNFAIP8, TNFRSF1B, TNFRSF8, TNNI2, TNNT3, TNXB, TOP1MT, TP53I11, TRAF1, TRIM10, TRIM26, TRIM69, TRPM5, TRPV6, TSBP1, TSPAN9, TTN, TTYH3, UNC5C, USP6NL, USP7, VARS1, VMP1, VOPP1, VPS18, VPS52, WDR33, WIPI2, WRAP73, XIRP2, XYLT1, ZBTB47, ZC3H3, ZC3H7A, ZFAT, ZFP42, ZFPM1, ZHX1, ZIC1, ZNF217, ZNF710

Column: Table5.xlsx-Supplementary_Table_S5-Unnamed_4
Caption: Click here for additional data file
Genes (61): ARL11, BARHL2, BLOC1S3, CAB39L, CDADC1, COPE, CYSLTR2, DDX49, DLEU7, DUSP22, EBPL, ELF1, ELL, ESD, EXOC3L2, FAM124A, FEM1A, FNDC3A, GALNT9, GDF1, GPR108, GSTT1, GSTT4, HOXC8, HTR2A, ITM2B, KCNRG, KPNA3, LOC391322, LPAR6, LRCH1, MED4, METTL27, MLNR, MOV10L1, MRPL54, NCLN, NLGN2, NUDT15, PCDHA6, PHF11, RB1, RCBTB1, RCBTB2, RNASEH2B, RUBCNL, SETDB2, SPRYD7, SSH3, ST13, SUCLA2, TOMM40, TRAPPC6A, TRIM13, TSPAN19, VMAC, VMP1, ZNF226, ZNF227, ZNF564, ZNF729

Column: Table6.xlsx-Supplementary_Table_S6C-CLL-related_DMEGs_N_1_130
Caption: Click here for additional data file
Genes (1100): A2ML1, A4GALT, AANAT, AASS, ABCA12, ABCA2, ABCA9, ABCB10, ABCB9, ABCC3, ABCC8, ABCD2, ABCG1, ABHD8, ABI1, ABI3, ABI3BP, ABLIM2, ABLIM3, ABR, ACAP3, ACSBG1, ACSL6, ACSM5, ADAM23, ADAM29, ADAMTS17, ADAMTS6, ADAP1, ADARB1, ADCY1, ADD2, ADHFE1, ADNP2, ADRB2, AFAP1L1, AFF4, AGAP2, AGAP3, AGBL4, AGPAT5, AGR2, AGRN, AHNAK, AHRR, AIF1, AKAP1, AKAP6, AKIRIN1, AKR1D1, ALDH2, ALDH3A1, ALDH3B2, ALK, AMPD3, AMZ1, ANGPT4, ANGPTL6, ANK3, ANKLE1, ANKRD33B, ANKRD53, ANKRD9, ANLN, ANO7, ANTKMT, ANXA2, AP1S3, AP3B2, APBA2, APBB2, APC2, APOBEC3G, APOBEC3H, APOD, APOLD1, ARHGAP10, ARHGAP20, ARHGAP22, ARHGAP24, ARHGAP25, ARHGEF10L, ARHGEF17, ARHGEF3, ARL15, ARMC9, ASAP1, ASB13, ASB15, ASB2, ATP10B, ATP1A1, ATP1B1, ATP2B4, AURKA, AURKB, AVPI1, AZIN1, AZU1, B4GALT1, B4GALT3, BAIAP2L1, BASP1, BCAR3, BCAS1, BCL2, BCL2L1, BCL3, BEND5, BEST4, BHLHA15, BHLHE41, BID, BMF, BMP6, BMPR2, BNC2, BOLA1, BRME1, BSPRY, BTBD18, BTBD19, BUB1B, BZW1, C11orf58, C12orf75, C19orf33, C1R, C1orf74, CABLES1, CABP7, CACNA1E, CACNB2, CADM3, CALCB, CAMK2B, CAND2, CAPN8, CAPN9, CARD9, CASS4, CBX7, CC2D2A, CCDC102A, CCDC116, CCDC126, CCDC136, CCDC154, CCDC28B, CCDC88A, CCNB1, CCNF, CCNI2, CCR6, CD180, CD1C, CD1D, CD2, CD200R1, CD22, CD28, CD36, CD44, CD5, CD63, CD72, CD8A, CD93, CDC42, CDC42EP3, CDC7, CDCA2, CDCA4, CDH24, CDK14, CDK6, CDKN1C, CDO1, CDT1, CEACAM19, CELSR1, CENPM, CENPN, CERKL, CFAP20DC, CFL2, CGREF1, CGRRF1, CHAF1A, CHD2, CHD5, CHDH, CHLSN, CHRNB2, CHST15, CIITA, CIMAP1B, CIMIP2B, CIT, CKAP4, CKLF, CLDN7, CLEC11A, CLEC4M, CLEC7A, CLIP2, CLN6, CLN8, CLNK, CLSPN, CLU, CMTM5, CMTM7, CNGA1, CNIH3, CNTN6, CNTNAP1, COL11A2, COL23A1, COL4A2, COL5A1, COL6A6, COL9A2, COL9A3, COPS2, CORO6, CP, CPEB1, CPEB4, CPM, CPNE6, CPS1, CRB2, CREB3L2, CRIM1, CRY2, CRYM, CSDC2, CSDE1, CSF1, CSF2RB, CSNK1E, CSRP3, CST7, CTCFL, CTLA4, CTNNA3, CTSK, CTU1, CUEDC1, CX3CL1, CYBRD1, CYGB, DAAM1, DACT1, DACT3, DBP, DCAF12, DCLK2, DDAH1, DDR2, DEF8, DEGS2, DENND3, DEPDC1B, DERL1, DERL3, DGKG, DHRS9, DIAPH3, DIPK1A, DIPK1B, DISP2, DLG2, DLG5, DLGAP4, DMKN, DNAAF9, DNAH8, DNAI1, DNAJA2, DNAJB13, DNAJB8, DNAJC3, DNAJC5B, DNMBP, DNMT1, DNMT3B, DOCK3, DOCK7, DOK1, DOK3, DOK7, DOT1L, DPP4, DPPA3, DRAM1, DRC10, DRC11, DRC5, DSP, DTL, DUOXA1, DUSP7, EBI3, ECT2L, EEF1B2, EEPD1, ELF1, ELF2, ELK3, ELL2, ELL3, EMP2, ENAH, ENDOG, ENPP2, ENTHD1, EPB41, EPB41L2, EPHA10, EPS8L2, ERMN, ERN1, ESR2, ETV6, EZR, F5, FAH, FAM110A, FAM114A1, FAM174B, FAM184A, FAM3C, FAM50B, FAM53A, FARP1, FBXL18, FBXO21, FBXO27, FBXO40, FCAR, FCER1G, FCN1, FCRL6, FEM1B, FEN1, FERMT2, FES, FEZ1, FGD2, FGD5, FGF2, FGR, FHDC1, FHOD3, FIGNL2, FKBP5, FLT3, FMNL2, FMNL3, FMO1, FMOD, FNDC7, FNIP1, FOXP1, FRK, FRMD4B, FRY, FSD1, FSD2, FUT3, FYTTD1, G3BP2, GAB1, GAB2, GABRB2, GAL3ST2, GALE, GALK1, GALNT6, GALNTL6, GAMT, GAS2L1, GAS7, GASK1B, GBGT1, GCLC, GDF7, GDPD5, GEMIN6, GHRL, GJA3, GJB3, GJC1, GLDN, GLI1, GNA12, GNAO1, GNAS, GNB4, GNG2, GNLY, GNPTAB, GPD1, GPD2, GPM6A, GPR137B, GPR156, GPR157, GPR160, GPR37L1, GPR55, GPR61, GPR65, GPSM1, GPT, GPT2, GRAMD4, GRB7, GREB1, GRHL3, GRIK3, GRIN2A, GRIN2D, GRIP2, GRM4, GSDMA, GSN, GTF2B, GUCY2C, GZMB, GZMH, H2BC12, H2BC5, H3C12, HAGHL, HBP1, HCN2, HCST, HDAC11, HDAC4, HECW2, HEG1, HEXD, HFE, HIVEP1, HIVEP2, HLA-A, HLA-B, HLA-DQA2, HMGA1, HMOX1, HNRNPA1, HOPX, HPCAL4, HS3ST3B1, HTR3A, ID3, IDUA, IGF1, IGF2BP1, IGFBP4, IGSF10, IKZF2, IL10RA, IL12RB2, IL13, IL17C, IL17RE, IL18RAP, IL21R, IL24, IL2RA, IL6R, ILRUN, IMMP2L, INCENP, INHBE, INPP4B, INPP5F, IPCEF1, IQSEC1, IRS2, IRX6, ITGA5, ITGAX, ITGB1, ITGB2, ITGB5, ITPRIPL2, JAK2, JMY, JUP, KBTBD4, KCNA2, KCNAB3, KCNG2, KCNH2, KCNIP2, KCNJ1, KCNJ11, KCNJ9, KCNMA1, KCNMB4, KCNN4, KCTD1, KHK, KIAA1191, KIF24, KIF26B, KIF7, KIFC1, KIFC3, KLF11, KLF15, KLHDC8A, KLHL10, KLHL17, KLHL25, KLHL35, KLK2, KLRD1, KPNA4, KRAS, KREMEN2, KSR2, LAG3, LAT2, LAX1, LBR, LCP1, LCP2, LEF1, LEPR, LGR6, LHFPL7, LIAT1, LILRA4, LIMA1, LIMCH1, LIME1, LITAF, LIX1, LMNB2, LMO2, LMO7, LMOD3, LMTK3, LPAR3, LPIN1, LPL, LRP8, LRRC20, LRRC8B, LRRN1, LRRN4CL, LSR, LTA, LTB, LTK, LUZP1, LYN, LYPLAL1, LYSMD3, MACC1, MACROD1, MACROD2, MAFF, MAG, MAML3, MAN1A1, MAP2, MAP2K6, MAP3K5, MAPK10, MAPK4, MAPKAPK2, MATK, MATN2, MATR3, MBNL2, MBOAT1, MCC, MCM2, MCM3, MCM7, ME3, MED12L, MEFV, MEGF11, MEIS2, MERTK, MESP1, MET, METTL8, MEX3C, MFAP5, MGAT4B, MGLL, MICAL3, MIER1, MIP, MLXIPL, MMACHC, MME, MMP14, MND1, MOGAT2, MORF4L1, MPEG1, MPPED2, MRGPRX4, MRPL44, MSH4, MSI2, MTHFD1, MXD3, MXI1, MYBL2, MYBPC3, MYCT1, MYEOV, MYH11, MYL11, MYO1B, MYO1E, MYO1G, MYO5C, MYO7B, MYOZ3, MYRIP, NAB2, NAPSA, NCAPG, NCAPG2, NCAPH, NCCRP1, NDFIP1, NDN, NDRG1, NDRG4, NDUFV2, NECAB3, NEDD9, NEK10, NEK6, NET1, NEURL1B, NFIX, NHSL1, NIBAN1, NKX6-3, NMB, NMNAT3, NOD2, NOP58, NOSIP, NOSTRIN, NR1I2, NR6A1, NRM, NRP2, NTN1, NTN3, NTN4, NTNG1, NUAK1, NUAK2, NUDT4, NUP210L, ODAD3, OGG1, OLFML1, OSBPL1A, OSBPL3, OSBPL5, OTUD7A, OXNAD1, P2RX5, P2RX7, PACSIN1, PADI2, PAG1, PALM2AKAP2, PAM, PAOX, PAQR4, PARP14, PATE4, PBX2, PCBP2, PCDHGA4, PDE1B, PDE4B, PDE6A, PDE7B, PEBP1, PELI1, PFKFB3, PHACTR2, PHF1, PHF13, PHGR1, PHLDB2, PHLPP1, PHTF1, PIF1, PIGR, PIP4K2A, PITPNM2, PIWIL4, PKD1L1, PKDCC, PKIB, PKMYT1, PKP4, PLAG1, PLBD1, PLCG1, PLCL1, PLCL2, PLD1, PLEKHA6, PLEKHG3, PLEKHG7, PLEKHH1, PLK1, PLK3, PLSCR2, PLXDC2, PLXNA1, PLXNB2, PLXNC1, PLXND1, PMAIP1, PMEPA1, PNMA1, PNPO, POLD1, POLQ, POU5F1, PPFIBP1, PPP1R13L, PPP1R14C, PPP1R1B, PPP1R2, PPP2R2B, PPP2R3A, PPTC7, PRDM16, PRDM2, PRF1, PRKCE, PRKCQ, PRRG2, PRRX1, PRTFDC1, PRUNE2, PTGIR, PTMS, PTPN12, PTPRG, PTPRJ, PTPRN2, PTTG1, PXDN, PXMP2, PXN, QTGAL, QTMAN, RAB11FIP1, RAB24, RAB26, RAB31, RAB43, RACGAP1, RAPGEF3, RARB, RASGRF1, RASSF4, RBM20, RBM38, RBM47, RBMS3, RBP1, RCCD1, RECQL4, RET, RFC2, RFTN1, RFX2, RFX4, RGS10, RGS3, RHBDD2, RHBDF2, RHOH, RHPN2, RILP, RILPL1, RIT1, RLF, RNF130, RNF138, RNF144A, RNF222, ROR1, RPA1, RPH3A, RPL18A, RPL22, RPL23A, RPL27A, RPL3, RPL41, RPL5, RPS12, RPS15, RPS15A, RPS18, RPS6KA2, RPS8, RRAGD, RRBP1, RRP1, RRS1, RSRC2, RUFY3, RXFP4, RXRA, S100A4, S100A6, S100A8, S1PR2, S1PR5, SAC3D1, SACK1E, SACK1F, SAMD10, SAMD4A, SAMD7, SAR1A, SARDH, SBK1, SBSN, SCARB1, SCG3, SCIN, SCN3A, SCN7A, SCNN1A, SDC3, SDK2, SEC14L2, SECTM1, SEMA7A, SEPTIN10, SEPTIN7, SEPTIN9, SERINC5, SERP2, SERPINA1, SERPINF1, SERPING1, SEZ6, SFMBT1, SFRP5, SFTPB, SGCE, SGPP1, SGSM1, SH2D1B, SH3BGRL2, SH3RF1, SH3RF3, SHANK2, SHOC1, SIAH1, SIGLEC7, SKAP1, SKP1, SLA2, SLC12A5, SLC12A8, SLC16A11, SLC16A13, SLC16A5, SLC22A15, SLC25A42, SLC26A1, SLC2A5, SLC2A6, SLC34A3, SLC35D2, SLC37A2, SLC37A4, SLC39A8, SLC43A1, SLC45A1, SLC45A3, SLC47A1, SLC49A3, SLC4A9, SLC5A10, SLC5A9, SLC7A7, SLC8A3, SLC9A3, SLCO3A1, SLCO5A1, SLFN12L, SLURP1, SMAD6, SMAGP, SMCHD1, SMPD3, SMURF1, SNX18, SNX22, SNX9, SOCS1, SORBS3, SORL1, SP4, SPAG4, SPARC, SPATA21, SPATC1, SPATS2L, SPEF2, SPNS2, SPOCK2, SPOPL, SPPL2B, SPRN, SPSB1, SPTY2D1, SQSTM1, SRC, SRGAP3, ST14, ST3GAL4, ST3GAL5, ST6GALNAC2, ST6GALNAC4, ST6GALNAC6, STAM, STARD7, STK32B, STK39, STXBP5L, SULF2, SULT1A2, SYN2, SYN3, SYNC, SYNGR1, SYNPO, SYT1, TAC3, TACR1, TADA2B, TAL2, TBC1D1, TBC1D16, TBC1D4, TBX10, TBX21, TCEA3, TCF19, TCF7, TCFL5, TCIRG1, TEAD2, TEAD3, TEKT5, TERT, TESC, TGFBI, TGFBR3, TGIF1, THEMIS, TIGIT, TIMM8B, TIMP2, TIPARP, TJP1, TJP3, TK1, TK2, TKTL2, TLE4, TLK1, TLR6, TMC8, TMCC2, TMEM121, TMEM132A, TMEM156, TMEM163, TMEM169, TMEM184A, TMEM229B, TMEM273, TMOD2, TMPPE, TMPRSS6, TMTC1, TNFRSF18, TNFRSF4, TNFSF4, TNXB, TOMM20, TOP1, TOP1MT, TOX2, TPCN2, TPST1, TRAM2, TRAPPC2L, TRERF1, TRIM54, TRPM1, TSHR, TSHZ2, TSPYL5, TTC36, TTLL11, TUBA1A, TUBB, TUSC1, TXNDC11, TYROBP, UBA7, UBASH3A, UBASH3B, UBE2C, UBE2E3, UBE2G1, UFSP1, UGCG, ULBP3, USH2A, USP30, UST, VAMP5, VASH1, VAT1, VDAC2, VGLL4, VOPP1, VSIG10, VWA1, VXN, WASF2, WDFY1, WDR82, WDR90, WDR91, WFIKKN1, WHAMM, WNT4, WNT6, WNT9A, WSB2, XKR6, XYLB, YBX1, YES1, YIF1B, YPEL2, YPEL4, YPEL5, YTHDC1, YWHAQ, ZAP70, ZBED3, ZBTB10, ZBTB20, ZBTB24, ZBTB32, ZBTB34, ZC3H7A, ZC3HAV1L, ZDHHC14, ZFPM1, ZMIZ1, ZNF101, ZNF107, ZNF219, ZNF239, ZNF396, ZNF672, ZNF771, ZNF844, ZNF853, ZNRF3, ZSCAN10, ZSWIM5
